Source: Rummagene, which extracts columns of genes from supplementary tables. Genes are given as human symbols even where the study used another organism, and not in the table's order.

Genes (2242): A1BG, A1CF, AANAT, ABCA1, ABCA13, ABCB1, ABCB6, ABCC1, ABCF1, ABCG1, ABI3BP, ACACA, ACADS, ACAN, ACE, ACHE, ACKR1, ACKR3, ACO2, ACOT6, ACP1, ACSL4, ACSL6, ACSM1, ACTB, ACTG1, ACTL7A, ACTR2, ADAM12, ADAMTS10, ADAMTS12, ADAMTS16, ADAMTS3, ADAMTS6, ADAMTSL3, ADAR, ADARB1, ADCK1, ADCY1, ADCY2, ADCY3, ADCY5, ADCY7, ADCY8, ADCY9, ADCYAP1, ADCYAP1R1, ADD3, ADGRF4, ADGRV1, ADH5, ADIPOQ, ADK, ADM, ADNP, ADNP2, ADORA1, ADORA2A, ADRA1A, ADRA1D, ADRA2A, ADRA2B, ADRA2C, ADRB1, ADRB2, ADRB3, ADSS2, AFG1L, AFG2A, AGA, AGAP1, AGAP3, AGER, AGO2, AGT, AGXT2, AHI1, AK1, AKAP10, AKAP5, AKAP6, AKAP8, AKAP9, AKR1A1, AKR1C3, AKR1C4, AKT1, AKT2, AKT3, ALB, ALDH1A1, ALDH1A2, ALDH2, ALDH3A1, ALDH3B1, ALDH7A1, ALDOC, ALG1, ALG9, ALK, ALMS1, ALOX12, ALS2CL, AMACR, AMBRA1, AMD1, AMIGO1, AMOTL1, ANGPTL4, ANK3, ANKK1, ANKRD27, ANKS1B, ANO4, ANO8, ANPEP, ANXA1, AOC1, AP3M1, APAF1, APBA2, APBB2, APC, APEX2, APOA1, APOA4, APOA5, APOB, APOD, APOE, APOH, APOL1, APOL2, APOL4, APP, APRT, AQP4, AR, ARC, ARFGEF2, ARHGAP1, ARHGAP18, ARHGAP32, ARHGAP33, ARHGAP4, ARHGAP8, ARHGEF10, ARHGEF10L, ARHGEF11, ARHGEF15, ARHGEF2, ARHGEF26, ARHGEF7, ARL3, ARL6IP5, ARNT, ARNT2, ARRB1, ARRB2, ARSA, ARSD, ARTN, ARVCF, AS3MT, ASAH1, ASAP1, ASCC1, ASCC2, ASCL1, ASIC2, ASIP, ASMT, ASPA, ASPM, ASTN1, ASTN2, ATAT1, ATCAY, ATF3, ATF4, ATF5, ATG5, ATM, ATOH7, ATP1A1, ATP1A2, ATP1A3, ATP2A2, ATP2B2, ATP2B4, ATP5F1A, ATP5MK, ATP5PD, ATP6V0D1, ATP6V1A, ATP6V1B2, ATP7B, ATXN1, ATXN2, AUTS2, AVP, AVPR1A, AVPR1B, B2M, B3GAT1, B3GAT2, B3GNT2, B9D1, BACE1, BAG1, BAGE, BAZ1A, BBS4, BCAN, BCAR3, BCHE, BCL11A, BCL11B, BCL2, BCL9, BCR, BDKRB2, BDNF, BECN1, BEST1, BHLHE40, BHLHE41, BICC1, BID, BIK, BIVM, BLOC1S1, BLOC1S3, BLOC1S5, BMAL1, BMAL2, BMP1, BMP5, BMP6, BMP7, BMS1, BNIP3L, BPI, BRAP, BRCA1, BRCA2, BRD1, BRS3, BSG, BSN, BTBD9, BTC, BTG1, BTN2A1, BTN2A2, BTN3A1, BUB1B-PAK6, C10orf90, C11orf21, C1QA, C1QB, C1QL1, C1QTNF3, C1orf167, C2, C3, C3orf38, C3orf49, C4BPA, C4BPB, C9orf72, CA2, CA5A, CABIN1, CABLES1, CACHD1, CACNA1A, CACNA1B, CACNA1C, CACNA1D, CACNA1F, CACNA1I, CACNA1S, CACNA2D1, CACNB2, CACNB3, CACNG2, CACNG5, CACNG8, CADM1, CADM2, CADM3, CADPS2, CALB1, CALB2, CALCA, CALHM1, CALM1, CALM2, CALM3, CALN1, CALR, CALY, CAMK1D, CAMK2A, CAMK2B, CAMKK2, CAMKMT, CAPN10, CARMIL1, CARTPT, CASP1, CASP3, CASP4, CASP8, CAT, CAV1, CAV2, CBS, CBX5, CC2D1A, CCDC102B, CCDC137, CCDC192, CCDC25, CCDC68, CCDC86, CCDC88C, CCK, CCKAR, CCL11, CCL2, CCL21, CCL24, CCN6, CCNA2, CCND1, CCND2, CCR5, CCT3, CCT6A, CD14, CD160, CD163, CD34, CD36, CD40, CD46, CD48, CD9, CD99, CDC25C, CDC42, CDC42EP3, CDC42EP4, CDC42SE2, CDCA5, CDH17, CDH20, CDH23, CDH7, CDK15, CDK16, CDK4, CDK5, CDK5R1, CDKN1C, CDKN2A, CDSN, CEACAM21, CELF2, CELSR1, CENPM, CEP85L, CES2, CETN1, CFAP65, CFC1, CFL1, CFP, CGNL1, CHAT, CHD4, CHDH, CHEK1, CHGA, CHGB, CHI3L1, CHL1, CHMP1B, CHP1, CHPT1, CHRFAM7A, CHRM1, CHRM2, CHRM3, CHRM4, CHRM5, CHRNA2, CHRNA3, CHRNA4, CHRNA5, CHRNA6, CHRNA7, CHRNB2, CHRNB3, CHST10, CHST11, CHURC1, CIB2, CILK1, CIT, CKB, CKLF, CKLF-CMTM1, CLCN3, CLDN1, CLDN11, CLDN5, CLEC10A, CLINT1, CLOCK, CLSTN2, CLTB, CLU, CLVS2, CMYA5, CNBP, CNIH3, CNNM2, CNOT1, CNP, CNPPD1, CNR1, CNR2, CNTF, CNTN2, CNTN4, CNTN5, CNTN6, CNTNAP2, CNTNAP3, COA8, COL3A1, COMT, CP, CPEB1, CPLX1, CPLX2, CPNE8, CREB1, CREBBP, CREM, CRH, CRHBP, CRHR1, CRHR2, CRMP1, CRP, CRTAP, CRY1, CRY2, CRYM, CRYZ, CSE1L, CSF2, CSF2RA, CSF2RB, CSF3, CSMD1, CSMD2, CSNK1D, CSNK1E, CSNK2A1, CSNK2B, CSPG5, CSRP1, CSTF3, CTCF, CTIF, CTLA4, CTNNA2, CTNNA3, CTNNB1, CTNNBL1, CTNND2, CTRL, CTSK, CTXN3, CUBN, CUL3, CUX1, CUX2, CX3CR1, CXCL10, CXCL12, CXCL8, CXCR4, CXCR6, CYFIP1, CYP1A2, CYP26B1, CYP26C1, CYP2B6, CYP2C19, CYP2C9, CYP2D6, CYP2D7, CYP2E1, CYP3A4, CYP3A5, CYP4F3, CYREN, CYTH4, DAAM2, DAB1, DAG1, DAGLA, DAO, DAOA, DAXX, DAZAP1, DBH, DBI, DBN1, DBNL, DCAF7, DCANP1, DCC, DCDC2, DCLK1, DCLK2, DCTN5, DCX, DDC, DDIT4, DDO, DDR1, DDTL, DEAF1, DECR1, DEFA1, DEFA1B, DEFB1, DEGS2, DEPTOR, DES, DGCR2, DGCR6, DGCR8, DGKB, DGKH, DGKZ, DHDDS, DHFR, DHH, DICER1, DIO2, DIO3, DISC1, DIXDC1, DKK1, DKK3, DKK4, DLC1, DLG1, DLG2, DLG3, DLG4, DLGAP1, DLGAP2, DLGAP3, DLK1, DLL1, DLL4, DLX1, DLX4, DMD, DMTF1, DNAH8, DNAJA3, DNAJB1, DNAJC5, DNAJC6, DNASE1, DNASE1L3, DNM1, DNM2, DNMT1, DNMT3B, DNMT3L, DNTT, DOCK4, DOCK9, DOK5, DORIP1, DPP10, DPY19L3, DPYD, DPYSL2, DR1, DRD1, DRD2, DRD3, DRD4, DRD5, DROSHA, DRP2, DSCAM, DST, DTNB, DTNBP1, DUSP1, DUSP2, DUSP6, DYM, EBI3, EBP, EDEM1, EDEM2, EDNRA, EEF1A2, EFCAB11, EFHD2, EFNA5, EFNB2, EFR3B, EGF, EGFR, EGR1, EGR2, EGR3, EGR4, EHD1, EHD3, EHHADH, EHMT1, EHMT2, EIF2AK4, EIF2B1, EIF2B2, EIF2B4, EIF2S1, EIF2S2, EIF4A2, EIF4B, EIF4EBP1, EIF5, EIF5B, ELAVL2, ELK3, ELOVL5, EML5, EMP1, EMX1, EMX2, EN1, EN2, ENDOU, ENDOV, ENO2, ENOX1, ENPEP, ENTPD4, EPB41L1, EPB41L3, EPC2, EPHB1, EPHB2, EPHX2, EPN2, EPO, ERBB2, ERBB3, ERBB4, ERMN, ERVW-1, ESAM, ESR1, ESR2, ESS2, ETF1, ETNPPL, EVC, EXOSC6, EYS, F2, F2R, F9, FAAH, FABP3, FABP4, FABP5, FABP7, FADS1, FADS2, FAM177A1, FAM178B, FAM3D, FAM53C, FAN1, FARSA, FAS, FASTKD5, FAT1, FBH1, FBLN1, FBN1, FBP1, FBXL3, FBXO45, FCGR2A, FCN2, FEZ1, FGA, FGF13, FGF17, FGF2, FGF20, FGFR1, FGFR2, FHIT, FKBP1A, FKBP4, FKBP5, FLNB, FLOT1, FMR1, FN1, FNDC3A, FOLH1, FOS, FOXD3, FOXN3, FOXO3, FOXP1, FOXP2, FOXP3, FREM3, FSTL1, FTCDNL1, FTH1, FTL, FTO, FUBP1, FURIN, FUT8, FXN, FXYD1, FXYD6, FYB1, FYN, FZD3, FZD4, G6PD, GABARAP, GABBR1, GABBR2, GABRA1, GABRA3, GABRA4, GABRA5, GABRA6, GABRB1, GABRB2, GABRB3, GABRD, GABRG1, GABRG2, GABRR1, GABRR2, GABRR3, GAD1, GAD2, GADL1, GAL, GALNT10, GALNT2, GALR2, GAP43, GAPDH, GAS2L1, GBP1, GC, GCH1, GCHFR, GCLC, GCLM, GDE1, GDNF, GEMIN4, GFAP, GFRA1, GFRA2, GFRA3, GGTA1, GH1, GHR, GHRL, GID4, GIGYF1, GIGYF2, GIPR, GIT1, GJA1, GJA5, GJA8, GJD2, GLIS3, GLO1, GLRA2, GLRA3, GLS, GLS2, GLT8D1, GLUL, GLYAT, GMIP, GNAL, GNAO1, GNAQ, GNAS, GNAZ, GNB1, GNB1L, GNB3, GNG7, GNL3, GNMT, GNPAT, GOLGA6A, GOT2, GPC6, GPM6A, GPR153, GPR42, GPR50, GPR78, GPR85, GPRC5C, GPRC5D, GPRIN2, GPS1, GPX1, GPX3, GRAMD1B, GRB10, GRB2, GRIA1, GRIA2, GRIA3, GRIA4, GRID1, GRIK1, GRIK2, GRIK3, GRIK4, GRIK5, GRIN1, GRIN2A, GRIN2B, GRIN2C, GRIN2D, GRIN3A, GRIN3B, GRIP1, GRK2, GRK3, GRK6, GRM1, GRM2, GRM3, GRM4, GRM5, GRM7, GRM8, GRN, GSK3A, GSK3B, GSN, GSPT1, GSS, GSTA1, GSTK1, GSTM1, GSTM2, GSTP1, GSTT1, GSTT2, GSTT2B, GSTZ1, H1-4, H1-5, H2AX, H2AZ1, H2BC11, H3-3B, H3C6, HABP2, HAGH, HAP1, HAPLN2, HAPLN3, HAPLN4, HCAR2, HCAR3, HCLS1, HCN1, HCRT, HCRTR1, HDAC1, HDAC2, HDAC3, HDAC4, HDAC5, HDAC9, HECTD4, HECW2, HERC2, HFE, HHAT, HIF1A, HINT1, HIP1R, HIVEP2, HK1, HK2, HLA-A, HLA-B, HLA-C, HLA-DMB, HLA-DOB, HLA-DPB1, HLA-DQA1, HLA-DQA2, HLA-DQB1, HLA-DQB2, HLA-DRB1, HLA-DRB3, HLA-DRB4, HLA-DRB5, HLA-E, HLA-G, HLF, HMBS, HMGA1, HMGXB4, HMOX1, HNMT, HNRNPA0, HNRNPA3, HNRNPK, HNRNPU, HOMER1, HOMER2, HP, HP1BP3, HPD, HPGDS, HPN, HPS4, HPSE, HRAS, HRH1, HRH2, HRH3, HRH4, HS3ST5, HSD11B2, HSD17B10, HSD17B6, HSD3B2, HSP90AA1, HSP90B1, HSPA12A, HSPA14, HSPA1A, HSPA1B, HSPA1L, HSPA4, HSPA5, HSPA8, HSPA9, HSPD1, HSPE1-MOB4, HSPG2, HTR1A, HTR1B, HTR1D, HTR1E, HTR1F, HTR2A, HTR2C, HTR3A, HTR3B, HTR3D, HTR3E, HTR4, HTR5A, HTR6, HTR7, HTT, ICAM1, ICAM3, IDE, IFITM3, IFNA1, IFNA13, IFNA2, IFNB1, IFNG, IFNL3, IFT27, IFT74, IGF1, IGF2, IGF2BP2, IGFBP2, IGFBP4, IGSF9B, IKBKE, IL10, IL10RA, IL11, IL12A, IL12B, IL17A, IL17C, IL18, IL18R1, IL19, IL1A, IL1B, IL1R1, IL1RN, IL2, IL20, IL21, IL22, IL24, IL2RA, IL2RB, IL2RG, IL3, IL3RA, IL4, IL6, IL6R, IL9, IMMP2L, IMMT, IMPA1, IMPA2, IMPACT, INA, INHBA, INPP1, INPP5A, INS, INSR, INSRR, INTS7, IPO5, IPO8, IRF3, IRF7, ISG20, ISL1, ISX, ITGA11, ITGA2B, ITGA8, ITGA9, ITGAM, ITGB3, ITGB5, ITIH1, ITIH3, ITIH4, ITPR1, ITPR3, ITSN2, JAG1, JAG2, JARID2, JUN, KALRN, KAT5, KAT8, KCNA3, KCNB1, KCNH1, KCNH2, KCNH6, KCNIP1, KCNJ10, KCNJ3, KCNK2, KCNK5, KCNN3, KCNQ2, KCNQ3, KCNQ5, KCNS3, KCTD12, KDM2B, KDM3B, KDR, KHSRP, KIAA0319, KIAA0513, KIDINS220, KIF17, KIF21A, KIF2A, KIF5A, KIR3DL2, KIT, KL, KLF12, KLF5, KLF6, KLK8, KMO, KMT2A, KMT2C, KMT2D, KPNA1, KPNA3, KRABD3, KREMEN1, KRIT1, KRT7, KSR2, KYAT1, KYAT3, L1CAM, LAMA1, LAMA2, LAMC2, LAMP3, LANCL2, LARS1, LARS2, LASP1, LBX1, LCK, LCN2, LDHA, LEMD2, LEP, LEPR, LETM2, LHFPL3, LHPP, LHX5, LHX6, LIF, LIFR, LIG4, LILRB1, LIN28B, LINC02210-CRHR1, LMAN2L, LMLN, LMNB2, LMO3, LMO7, LMOD2, LMX1A, LMX1B, LOC107987479, LPAR1, LPAR2, LPL, LRFN5, LRP1, LRP1B, LRP2, LRP4, LRP8, LRRFIP1, LRRK2, LRRTM1, LRRTM4, LSAMP, LSM1, LTA, LTN1, LYRM4, M6PR, MACROD2, MAD1L1, MAG, MAGEC1, MAGEL2, MAGI1, MAGI2, MAIP1, MAN2A1, MAOA, MAOB, MAP1A, MAP2, MAP2K1, MAP2K7, MAP3K14, MAP3K8, MAP6, MAP7, MAPK1, MAPK14, MAPK3, MAPK8, MAPK8IP3, MAPT, MARCKS, MARK1, MARK2, MAU2, MBD2, MBD5, MBL2, MBNL1, MBP, MC2R, MC4R, MC5R, MCAT, MCHR1, MCHR2, MCPH1, MCTP1, MCTP2, MDGA1, MDH1, MDK, MDM2, MDM4, ME2, MECP2, MECR, MED12, MED15, MEF2A, MEGF10, MEIKIN, MET, METAP2, METTL3, MFGE8, MGAT1, MGAT4A, MICB, MIF, MINDY2, MKLN1, MLC1, MLLT3, MMP10, MMP16, MMP3, MMP8, MMP9, MNAT1, MOB4, MOBP, MOG, MOK, MORC1, MOXD1, MPC2, MPHOSPH9, MPO, MPP2, MPP4, MPPE1, MPZL1, MROH2A, MRPL48, MRTFA, MSH3, MSH5, MSI2, MSMB, MSRA, MSRB1, MSS51, MST1, MT-ATP6, MT-ND1, MT-ND4, MT-ND5, MT1B, MTERF4, MTHFD1, MTHFR, MTMR12, MTNR1A, MTNR1B, MTOR, MTR, MTRFR, MTRR, MTTP, MUC22, MUC5B, MXD1, MYH9, MYL12B, MYO10, MYO16, MYO18B, MYO1D, MYO1H, MYO5B, MYO7A, MYO9B, MYT1L, MZB1, NAB2, NALCN, NANOS1, NANOS3, NAPG, NAT2, NAV1, NAV2, NBEA, NCAM1, NCAN, NCOA6, NCOR2, NCS1, NCSTN, NDE1, NDEL1, NDOR1, NDP, NDST3, NDUFA6, NDUFB5, NDUFS1, NDUFS3, NDUFS6, NDUFS7, NDUFV1, NDUFV2, NDUFV3, NEDD4, NEFL, NEFM, NEK4, NEK7, NELL1, NES, NETO1, NEURL1, NEUROD1, NEUROD2, NEUROG1, NEXMIF, NF2, NFASC, NFATC2, NFATC3, NFIA, NFIX, NFKB1, NFYC, NGEF, NGF, NGFR, NHERF1, NKAPL, NLGN1, NLGN2, NLGN4X, NLK, NNMT, NOD2, NOL4, NONO, NOS1, NOS1AP, NOS2, NOS3, NOTCH4, NPAS1, NPAS2, NPAS3, NPAS4, NPL, NPRL2, NPS, NPSR1, NPTN, NPTX1, NPY, NPY1R, NPY2R, NQO1, NQO2, NR0B2, NR1D1, NR2E1, NR3C1, NR3C2, NR4A2, NR4A3, NRAS, NRCAM, NRG1, NRG3, NRGN, NRIP1, NRN1, NRSN1, NRTN, NRXN1, NRXN2, NRXN3, NSF, NSFL1C, NT5C2, NTF3, NTF4, NTM, NTNG1, NTNG2, NTRK1, NTRK2, NTRK3, NTS, NTSR1, NUCKS1, NUFIP2, NUMB, NUMBL, NUP98, NVL, OAS2, OGG1, OLIG2, OPA1, OPCML, OPN5, OPRD1, OPRK1, OPRM1, OR10A4, OR2AG1, OR2T12, OR4C46, OR5V1, ORAI1, OSCP1, OTX2, OXSR1, OXT, OXTR, P2RX1, P2RX2, P2RX3, P2RX4, P2RX5, P2RX6, P2RX7, P2RY1, P2RY2, PADI2, PADI4, PAFAH1B1, PAG1, PAH, PAK2, PAK3, PAK6, PALB2, PANK2, PANX1, PANX2, PANX3, PARL, PARP15, PARP9, PAWR, PAX6, PBK, PBRM1, PBX2, PCDH12, PCDH15, PCDH17, PCDH8, PCDHA1, PCED1B, PCK1, PCLO, PCM1, PCMT1, PCNT, PCNX1, PDE10A, PDE11A, PDE4A, PDE4B, PDE4D, PDE7B, PDE9A, PDGFB, PDGFRB, PDIA3, PDIK1L, PDLIM5, PDSS1, PDYN, PDZD2, PDZK1, PEA15, PEBP1, PEMT, PEPD, PER1, PER2, PER3, PEX19, PFKFB3, PFKL, PFKM, PGAM1, PGBD1, PGC, PGK1, PGP, PGPEP1, PHB1, PHETA1, PHF21B, PHF5A, PHF7, PHOX2B, PI4K2B, PI4KA, PICALM, PICK1, PIK3C2A, PIK3C3, PIK3CA, PIK3CB, PIK3CD, PIK3CG, PINK1, PIP, PIP4K2A, PIP4K2C, PITPNM1, PITX2, PITX3, PKLR, PKNOX2, PKP4, PLA2G10, PLA2G1B, PLA2G2A, PLA2G4A, PLA2G4B, PLA2G4C, PLA2G4D, PLA2G6, PLA2G7, PLAA, PLAT, PLB1, PLCB1, PLCB4, PLCG1, PLCH2, PLCL1, PLCL2, PLCXD3, PLEC, PLEKHA6, PLG, PLLP, PLP1, PLPP1, PLSCR4, PLXNA2, PLXNB3, PMCH, PML, PMP2, PMP22, PNO1, PNOC, PNPLA2, PNPO, POGLUT2, POLG, POM121L2, POMC, PON1, POTEF, POU3F1, POU3F2, PPARA, PPARD, PPARG, PPARGC1A, PPARGC1B, PPIA, PPID, PPIG, PPP1R13B, PPP1R16B, PPP1R1B, PPP1R2, PPP1R9A, PPP1R9B, PPP2R2B, PPP2R2C, PPP3CA, PPP3CB, PPP3CC, PPP3R1, PPP4R3A, PPT1, PRB1, PRCP, PRDX2, PRDX6, PREP, PRIMA1, PRKAA1, PRKACG, PRKAR1A, PRKCA, PRKCB, PRKCG, PRKCI, PRKCZ, PRKD1, PRKG1, PRKN, PRL, PRNP, PRODH, PRODH2, PROK2, PROKR2, PROM1, PRORP, PRPF6, PRR5-ARHGAP8, PRRC2A, PRRG2, PRSS16, PRSS3, PRSS35, PSAT1, PSD, PSD3, PSEN2, PSIP1, PSMB4, PSMD9, PSMG1, PSORS1C1, PSPN, PTBP1, PTGDS, PTGER3, PTGES3, PTGIS, PTGS1, PTGS2, PTK2B, PTK7, PTPA, PTPN1, PTPN21, PTPN5, PTPN6, PTPRA, PTPRF, PTPRG, PTPRR, PTPRZ1, PTX3, PURA, PVALB, QKI, QPCT, QTMAN, R3HDML, RABGEF1, RAC1, RACK1, RAD21, RAI1, RANBP1, RANBP9, RANGAP1, RAP1A, RAPGEF5, RAPGEF6, RAPH1, RARA, RARB, RARRES2, RASAL2, RASD2, RASGRF1, RASGRP1, RASIP1, RASSF1, RASSF7, RB1CC1, RBFOX1, RBFOX3, RBKS, RBM45, RBMS3, RBP1, RBP4, RCBTB1, REEP5, RELA, RELN, REM1, REN, RENBP, RERE, REST, RETREG2, REV1, RFESD, RFT1, RFX4, RGS10, RGS12, RGS2, RGS4, RGS5, RGS6, RGS9, RHD, RIMS2, RIMS3, RIT2, RLBP1, RNF40, RNF41, RNH1, RNLS, ROPN1L, ROR1, RORA, RORB, RPGRIP1L, RPL13, RPL3, RPN2, RPRD2, RPS10, RPS19, RSRC1, RTKN2, RTN1, RTN3, RTN4, RTN4R, RUNX1, RXRG, S100A10, S100A11, S100A9, S100B, S1PR1, SAFB, SAP30BP, SAT1, SATB2, SBNO1, SBNO2, SCAND3, SCD, SCGB1A1, SCLY, SCN2A, SCN4A, SCN8A, SCPEP1, SDCCAG8, SDF2L1, SDF4, SDHA, SEC24C, SELENBP1, SELENOH, SELP, SEMA3A, SEMA3D, SEPHS1, SEPTIN11, SEPTIN3, SEPTIN4, SEPTIN7, SERPINA1, SERPINA3, SERPINE1, SERPINI1, SESTD1, SET, SETD1A, SETD2, SETDB1, SEZ6L, SF3B1, SFMBT1, SFRP1, SFSWAP, SGCD, SGK1, SGSM3, SH3GL2, SH3PXD2A, SHANK1, SHANK2, SHANK3, SHBG, SHISA9, SHMT1, SHOX2, SIGLEC7, SIGMAR1, SIRPA, SIRPB1, SIRT1, SIRT5, SLC12A2, SLC12A5, SLC12A6, SLC17A1, SLC17A3, SLC17A6, SLC17A7, SLC18A1, SLC18A2, SLC1A1, SLC1A2, SLC1A3, SLC1A4, SLC1A5, SLC1A6, SLC22A16, SLC23A3, SLC25A1, SLC25A12, SLC25A14, SLC25A20, SLC25A26, SLC25A27, SLC25A4, SLC25A6, SLC26A1, SLC26A7, SLC26A8, SLC2A1, SLC30A3, SLC30A8, SLC32A1, SLC35G1, SLC38A1, SLC38A2, SLC38A7, SLC39A3, SLC39A8, SLC45A1, SLC4A10, SLC4A4, SLC5A3, SLC5A7, SLC6A1, SLC6A11, SLC6A12, SLC6A13, SLC6A15, SLC6A2, SLC6A3, SLC6A4, SLC6A5, SLC6A9, SLC7A10, SLC9A9, SLC9B1, SLCO6A1, SLIT1, SLIT3, SLITRK2, SMAD3, SMAD5, SMARCA1, SMARCA2, SMG1, SMS, SNAP25, SNAP29, SNAP91, SNCB, SNED1, SNORC, SNRNP70, SNTG1, SNU13, SNX29, SNX31, SOCS2, SOD1, SOD2, SORBS1, SORCS2, SORL1, SORT1, SOS1, SOX10, SOX5, SOX6, SOX9, SP1, SP4, SP8, SPATS2L, SPCS1, SPECC1, SPG7, SPHKAP, SPR, SPRY4, SPSB4, SPTAN1, SPTBN2, SPTLC1, SRA1, SRD5A2, SREBF1, SREBF2, SRGAP3, SRPK2, SRR, SRRM2, SRRT, SRSF1, SRSF10, SRSF3, SRSF6, SRSF7, SRSF9, SRY, SSPN, SST, SSTR4, SSTR5, ST3GAL1, ST6GALNAC1, ST8SIA2, ST8SIA4, STAB1, STAG1, STAR, STH, STMN2, STON2, STRN, STT3A, STUB1, STX1A, STX2, STX7, STXBP1, SUCO, SUFU, SUGP1, SULT1E1, SULT2A1, SULT4A1, SV2A, SYN1, SYN2, SYN3, SYNDIG1, SYNE1, SYNGAP1, SYNGR1, SYNJ1, SYNPO, SYP, SYT11, TAAR1, TAAR6, TAC1, TACR1, TACR3, TAGLN3, TAL1, TAOK2, TAP1, TAP2, TAPBP, TARDBP, TBC1D2B, TBC1D5, TBC1D9, TBCB, TBP, TBPL1, TBX1, TBX21, TBX4, TBXAS1, TCF20, TCF3, TCF4, TCF7L2, TCP1, TCTA, TDO2, TEF, TEKT5, TENM3, TENM4, TEP1, TERF2IP, TERT, TESC, TET1, TEX36, TF, TFAP2A, TFAP2D, TFCP2, TFPI, TGFB1, TGFBI, TGFBR2, TGM2, TGM5, TH, THBS1, THOC7, THOP1, TIMELESS, TIMP4, TKT, TLK1, TLL2, TLR1, TLR2, TLR3, TLR4, TLR5, TLR6, TLR7, TLR9, TMED2, TMEM132D, TMEM150B, TMEM245, TMPRSS13, TMPRSS5, TMSB10, TMTC1, TMX2, TNF, TNFRSF1A, TNFRSF1B, TNFSF12, TNFSF12-TNFSF13, TNFSF13, TNIK, TNR, TNXB, TOM1, TOMM40, TOP3B, TOP6BL, TP53, TPH1, TPH2, TPI1, TPO, TPP2, TPPP, TPPP3, TPSG1, TPT1, TRAK1, TRANK1, TRAPPC3, TREM1, TREM2, TRH, TRIM10, TRIM26, TRIM3, TRIM31, TRIM32, TRIM42, TRIO, TRIP13, TRIP4, TRMT2A, TRPC3, TRPC4AP, TRPC7, TRPM1, TRPM2, TRPM6, TRPV6, TRRAP, TSBP1, TSC2, TSHB, TSHZ1, TSNARE1, TSNAX, TSPAN18, TSPAN8, TSPO, TTC12, TTC33, TTC9C, TTLL11, TTLL6, TTR, TUBA8, TUBB, TUBB2B, TUSC3, TWF2, TXNDC5, TXNDC9, TXNIP, TXNRD1, TXNRD2, TXNRD3, TYK2, TYR, TYROBP, TYRP1, UBC, UBE2N, UCN, UCN3, UCP1, UCP2, UFD1, UGT1A3, UGT8, UHMK1, ULK4, UNC13D, UNC5C, UPK3B, UQCRC1, USH1C, USH1G, USP46, UXS1, VAMP1, VAMP2, VAMP7, VAPA, VAPB, VAV3, VDR, VEGFA, VGF, VGLL4, VIM, VIP, VIPR2, VLDLR, VPS35, VPS39, VRK1, VRK2, VSNL1, VSX1, VTN, VWA8, WASF1, WASF2, WASF3, WASHC1, WDHD1, WDR1, WDR11, WDR26, WDR3, WFS1, WHRN, WNK3, WNK4, WNT1, WNT2, WWC1, XBP1, XKR6, XPR1, XRCC1, XRCC4, YWHAB, YWHAE, YWHAG, YWHAH, YWHAZ, ZBED4, ZBTB16, ZBTB20, ZDHHC2, ZDHHC8, ZEB2, ZFPM2, ZHX3, ZIC2, ZKSCAN3, ZKSCAN4, ZMYM3, ZNF34, ZNF365, ZNF480, ZNF530, ZNF536, ZNF565, ZNF664, ZNF74, ZNF804A, ZSCAN31, ZSCAN9, ZSWIM6
Column: 41380_2020_904_MOESM7_ESM.csv--Unnamed_2
Caption: Suppl Table 3C

Paper: PMC8505245
